Paper: PMC11263684 (part 4 of 8)
Source: Rummagene, which extracts columns of genes from supplementary tables. Genes are given as human symbols even where the study used another organism, and not in the table's order.

Column: 12276_2024_1259_MOESM2_ESM.xlsx-GC-Myeloid_marker
Genes (659): ABCA1, ABCE1, ABL2, ACBD6, ACP2, ACP5, ACSL1, ACTN1, ADAM9, ADGRE2, ADM, ADPGK, AIF1, AIP, ALDH2, AMPD2, ANKRD44, ANXA2, ANXA5, AP1B1, AP2S1, APBB1IP, APLP2, APOC1, APOE, AQP9, ARHGDIB, ARL6IP4, ARMH3, ARRB2, ASAH1, ASAP1, ATF3, ATOX1, ATP13A3, ATP6AP1, ATP6V0B, ATP6V0C, ATP6V1F, B3GNT2, BACH1, BAG3, BASP1, BCAP31, BCL11B, BCL2A1, BEST1, BID, BIN1, BLVRB, BMP2K, BRI3, BST1, BTF3, BUB3, BZW1, C1QA, C1QB, C1QC, C1orf162, C3AR1, C5AR1, CCDC88A, CCDC90B, CCL18, CCL20, CCL24, CCL3, CCL3L1, CCL4, CCL4L2, CCNT2, CCRL2, CD14, CD163, CD2, CD27, CD300A, CD300E, CD302, CD36, CD3D, CD3E, CD3G, CD40, CD52, CD6, CD63, CD68, CD7, CD74, CD83, CD86, CD8A, CD8B, CD9, CD99, CDKN1A, CEBPB, CEBPD, CELF2, CENPK, CFD, CIC, CLEC4A, CLEC7A, CMC2, CMIP, COLGALT1, COPS3, CORO1A, COX7C, COXFA4L3, CPD, CPM, CPVL, CRBN, CREG1, CSF1R, CSF3R, CST3, CST7, CSTA, CSTB, CTSB, CTSD, CTSH, CTSL, CTSS, CTSZ, CXCL1, CXCL16, CXCL2, CXCL3, CXCL5, CXCL8, CXCR4, CXCR6, CYBA, CYBB, CYLD, CYP27A1, CYSTM1, CYTIP, DAB2, DBNDD2, DDIT4, DDX18, DDX24, DEF6, DENND2D, DENND5A, DMXL2, DNAJA4, DOCK2, DOCK4, DRAM1, EEF1A1, EEF1G, EFHD2, EGR1, EHBP1L1, EIF2A, EIF2B1, EIF3D, EIF3H, EIF3M, EIF4A2, EMILIN2, ENG, EPB41L3, EPC1, ERGIC1, ETS1, ETS2, EVL, FAS, FBP1, FCER1G, FCGR2A, FCGR3A, FCGRT, FGL2, FGR, FLOT1, FNDC3B, FNIP2, FOS, FOSB, FOXO3, FPR1, FPR3, FTH1, FTL, G0S2, GABARAP, GABARAPL1, GADD45B, GCA, GFI1, GK, GLUL, GM2A, GNAS, GNG10, GNG5, GNS, GOLPH3, GPNMB, GPR137B, GPR171, GPR65, GPX4, GRAP2, GRB2, GRINA, GRN, GSN, GSTO1, GYPC, GZMA, GZMM, H4C3, HBEGF, HCAR2, HCAR3, HCK, HDDC2, HES1, HEXA, HEXB, HIP1, HLA-A, HLA-DMA, HLA-DMB, HLA-DPA1, HLA-DPB1, HLA-DQA1, HLA-DQB1, HLA-DRA, HLA-DRB1, HLA-DRB5, HLA-F, HMGB1, HMGN1, HMOX1, HNMT, HNRNPDL, HNRNPK, HNRNPL, HOPX, HSPA6, HSPH1, HUWE1, ICAM1, ICAM3, ID2, IER3, IFI27, IFI30, IFIT2, IFITM1, IFITM3, IFNGR2, IGSF6, IL1A, IL1B, IL1R2, IL1RN, IL2RG, IL32, INPP4B, IRAK3, ITFG2, ITGAX, ITGB2, ITM2A, KANSL2, KAT7, KCTD12, KDM6B, KLF4, KLRC4, KLRD1, KLRK1, KMT2A, KRI1, KYNU, LACTB, LAG3, LAIR1, LAMTOR2, LAPTM4A, LBH, LCK, LDHB, LDLR, LGALS1, LGALS2, LGALS3, LGALS3BP, LGALS4, LGALS9, LGMN, LILRA5, LILRB1, LILRB2, LILRB4, LIMD2, LIME1, LIPA, LITAF, LMNA, LRP1, LRRC25, LST1, LTBR, LY6E, LY96, LYN, LYZ, MAFB, MAN2B1, MAP4K1, MARCKS, MBOAT7, MCEMP1, MCL1, MCTP1, MEGF9, METRNL, MGAT1, MGLL, MIER1, MMP12, MMP14, MMP19, MMP9, MNDA, MPEG1, MPP1, MRC1, MRPL34, MS4A4A, MS4A6A, MS4A7, MT-CO1, MT-CO2, MT-ND4, MXD1, MYH9, MZT2A, MZT2B, NACA, NAMPT, NCF1, NCF2, NDUFB2, NECTIN2, NELL2, NFATC3, NFKB1, NFKBIA, NFKBIE, NFKBIZ, NHERF1, NINJ1, NKG7, NOP10, NOP58, NPC2, NPM1, NR1H3, NR4A3, NRP1, NSMCE3, NUCB1, NUP54, NUPR1, OAZ1, OCIAD2, OGFRL1, OLR1, ORMDL3, OSBPL11, OSM, OTUD1, P2RX4, PDCL3, PDE4DIP, PGD, PHACTR1, PHF20, PHLDA2, PICALM, PIK3AP1, PIK3IP1, PIK3R1, PILRA, PLA2G7, PLAUR, PLD3, PLEK, PLEKHF1, PLEKHO1, PLIN2, PLIN3, PLSCR1, PLTP, PLXNC1, PMP22, POR, PPDPF, PPIF, PPM1K, PPP1CA, PPP1R15A, PPP6R1, PPT1, PRELID1, PRF1, PRKACB, PRKAR2A, PRMT1, PRRC2C, PSAP, PSMB9, PTGS2, PTMA, PTPN12, PTPN18, PTPN7, PTPRC, PTPRCAP, PTPRE, PTTG1IP, QKI, RAB10, RAB13, RAB1B, RAB20, RAB31, RAB37, RAB5C, RAC2, RACK1, RALB, RAP1B, RASSF1, RASSF4, RBL2, RBM47, RBMX, RCAN1, REL, RESF1, RGS14, RNASEK, RNASET2, RNF13, RNF130, RNF149, RNF19B, RORA, RPL10, RPL10A, RPL13, RPL13A, RPL15, RPL19, RPL21, RPL22, RPL23A, RPL24, RPL26, RPL27, RPL27A, RPL29, RPL3, RPL30, RPL31, RPL32, RPL34, RPL35, RPL35A, RPL36, RPL36A, RPL37, RPL37A, RPL38, RPL39, RPL4, RPL41, RPL5, RPL6, RPL9, RPS12, RPS14, RPS15A, RPS18, RPS19, RPS2, RPS20, RPS21, RPS23, RPS25, RPS26, RPS27, RPS27A, RPS28, RPS29, RPS3, RPS3A, RPS4X, RPS4Y1, RPS6, RPSA, RSF1, S100A11, S100A6, S100A8, S100A9, SACM1L, SAMHD1, SARAF, SAT1, SCARB2, SCPEP1, SDC2, SDS, SELENOP, SEPTIN6, SERPINA1, SERPINB1, SERPINB6, SERPING1, SF3A2, SF3B1, SGK1, SH2D2A, SH3PXD2B, SHISA5, SIGLEC12, SIPA1, SIRPA, SIRPG, SIT1, SKAP1, SLA2, SLAMF8, SLC11A1, SLC15A3, SLC16A10, SLC16A3, SLC25A37, SLC31A2, SLC38A1, SLC40A1, SLC43A2, SLC7A7, SLC8A1, SLCO2B1, SLFN5, SNX10, SOCS3, SOD2, SON, SP100, SPAG9, SPCS2, SPI1, SPINT2, SPNS1, SPP1, SQSTM1, SRSF7, STAB1, STAT6, STK17A, STK17B, STK4, STX11, SUMO2, SUSD6, SVIP, SYNE2, SYTL1, TAF12, TAF1D, TAF7, TAMALIN, TAP2, TAPBP, TAX1BP1, TBC1D10C, TBXAS1, TECR, TFAM, TFRC, TGFBI, TGM2, THBD, THBS1, THEMIS, THEMIS2, TIMM13, TIMP1, TIMP2, TLR2, TMA7, TMEM167B, TMEM176A, TMEM176B, TMEM259, TMEM263, TNFAIP2, TNFAIP6, TNFRSF9, TNFSF13, TNFSF13B, TOMM5, TPM4, TPP1, TRAT1, TREM1, TREM2, TRIB1, TSEN54, TSPO, TSPYL1, TTYH3, TUBA4A, TXN, TXNIP, TXNRD1, TYMP, TYROBP, UBA52, UBE3C, UPP1, USP16, USP47, VAMP2, VAMP4, VAMP8, VCAN, VEGFA, VIM, VSIG4, VSIR, WRNIP1, YBX1, YBX3, YWHAG, ZFYVE16, ZMYM5, ZNF267, ZNF652, ZZEF1

Column: 12276_2024_1259_MOESM2_ESM.xlsx-GC-Low_quality
Genes (1161): A2M, ABCC3, ABHD11, ABHD17A, ABI3, ACADVL, ACAP1, ACTA2, ACTB, ACTN1, ACTR3, ACY1, ADAM15, ADAM9, ADD3, ADGRE5, ADH1C, ADI1, ADIRF, ADM, AEBP1, AFDN, AGPAT2, AGR2, AGR3, AGT, AHCY, AIG1, AK1, AK2, AKNA, AKR1A1, AKR1B10, AKR1C1, AKR1C3, AKR7A3, ALDH1A1, ALDH2, ALG5, ALKBH7, ALOX5AP, AMN, ANAPC11, ANG, ANGPTL4, ANKRD44, ANPEP, ANXA10, ANXA2, ANXA3, ANXA4, ANXA6, AOAH, AOC1, AOPEP, AP1M2, AP1S1, AP2S1, APBB1IP, APLP2, APOA1, APOBEC3G, APOC2, APOD, APOE, APP, AREG, ARF6, ARHGAP25, ARHGAP30, ARHGAP9, ARHGDIB, ARHGEF1, ARID3A, ARL4C, ARL6IP5, ARPC1A, ARPC1B, ARPC2, ARRB2, ASAH1, ASCL2, ASL, ASPH, ASS1, ATF3, ATN1, ATOX1, ATP1B1, ATP5F1C, ATP5F1D, ATP5MC1, ATP5MC3, ATP5MF, ATP5PD, ATP5PF, ATP6V0B, ATP8B1, AURKAIP1, AUTS2, AZGP1, B2M, BACE2, BAIAP2L1, BASP1, BCAR1, BCL11B, BEX3, BGN, BIK, BIN2, BLVRB, BMP4, BRD2, BRI3, BSG, BTG1, BTG2, C11orf96, C12orf57, C19orf33, C1R, C1S, C2, C2CD4B, C3, C6orf132, CA2, CALD1, CALM1, CALML4, CALU, CAMK2N1, CAMK4, CANX, CAPN8, CAPZB, CAV1, CAVIN1, CAVIN3, CBLC, CBR1, CCDC59, CCL15, CCL4, CCL5, CCN1, CCN2, CCND1, CCNI, CD101, CD151, CD2, CD24, CD244, CD247, CD302, CD37, CD3D, CD3E, CD3G, CD48, CD5, CD52, CD53, CD59, CD6, CD63, CD68, CD69, CD7, CD79A, CD8A, CD8B, CD9, CD96, CD99, CDC42, CDC42BPB, CDC42EP1, CDC42EP5, CDH1, CDH17, CDHR5, CDK2AP1, CDK4, CDKN1B, CDKN1C, CDX1, CDX2, CEACAM5, CEACAM6, CEBPB, CEBPD, CEL, CELF2, CES2, CFB, CFD, CFH, CHCHD10, CHMP1B, CHMP4B, CHP1, CHPF, CIRBP, CISD3, CITED2, CKAP4, CKB, CKLF, CLDN15, CLDN18, CLDN3, CLDN4, CLDN7, CLEC2B, CLEC2D, CLIC4, CLK1, CLTA, CLTB, CLU, CNBP, CNN2, CNN3, CNPY2, COA3, COBLL1, COL18A1, COL1A1, COL1A2, COL3A1, COL4A1, COL4A2, COL6A1, COL6A2, COL6A3, COMT, COMTD1, CORO1A, COTL1, COX5A, COX5B, COX6A1, COX6C, COX7B, COXFA4, COXFA4L3, CRB3, CREB3L1, CREG1, CREM, CRIP1, CRIP2, CRTAM, CRTAP, CSK, CSRP2, CST3, CST7, CSTB, CTBP2, CTDSPL, CTNNA1, CTNND1, CTSB, CTSE, CTSH, CTSK, CTSL, CTSW, CTSZ, CTTN, CUX1, CXADR, CXCL1, CXCL14, CXCL16, CXCL17, CXCL2, CXCL3, CXCL5, CXCL8, CXCR3, CXCR4, CYB561, CYB5A, CYC1, CYP27A1, CYP3A5, CYP51A1, CYSTM1, CYTIP, DAP, DAZAP2, DBI, DBNDD2, DCN, DDAH2, DDIT4, DDR1, DDT, DDX24, DDX5, DEPP1, DERL3, DGAT1, DHRS11, DMKN, DNAJA1, DNAJB1, DNAJC15, DOCK10, DOCK8, DOK2, DPEP1, DSC2, DSG2, DSP, DST, DSTN, DUSP1, DUSP2, DUSP4, DUSP5, EBPL, ECI1, ECM1, EDF1, EEF1A1, EEF1G, EFNA1, EFNB2, EGFL7, EGR1, EHF, EI24, EIF4A2, EIF5, EIF6, ELAPOR1, ELF1, ELF3, ELOB, EMB, EMP1, EMP2, ENAH, ENG, EOMES, EPAS1, EPB41L1, EPCAM, EPHX1, EPN1, EPS8L2, EPS8L3, ERBB2, ERBB3, ERF, ERGIC3, ERRFI1, ETHE1, ETS1, ETS2, EVL, EZR, F11R, F3, FABP1, FAM114A1, FAM20C, FAM3B, FAM3D, FARP1, FASLG, FAT1, FAU, FBLIM1, FBLN1, FBP1, FCGBP, FCGRT, FDPS, FERMT1, FHL2, FILIP1L, FKBP10, FKBP11, FKBP5, FKBP9, FLNB, FLOT1, FMNL1, FN1, FNDC3B, FOSL2, FOXO1, FOXQ1, FSTL1, FTH1, FTL, FUCA2, FUS, FXYD3, FXYD5, FYB1, FYN, FYRD1, G0S2, G3BP2, GABARAP, GALE, GALNT3, GAS6, GATA3, GATA6, GBP5, GCNT3, GDF15, GEM, GFI1, GFPT1, GGH, GIMAP4, GIMAP5, GIMAP6, GIMAP7, GLUL, GMDS, GMFG, GNA11, GNAI1, GNAI2, GNG2, GNG5, GOLIM4, GOLM1, GPR160, GPR171, GPR174, GPR18, GPR25, GPR65, GPRC5A, GPRC5C, GPSM3, GPX2, GPX3, GRAP2, GRINA, GRN, GRTP1, GSN, GSTA1, GSTM3, GSTO1, GSTP1, GUCA2A, GYPC, GZMA, GZMB, GZMH, GZMM, H1-0, H2AJ, H3-3A, H3-3B, HCLS1, HCST, HDHD3, HDLBP, HEBP1, HEBP2, HES1, HID1, HILPDA, HLA-A, HLA-B, HLA-C, HLA-DPA1, HLA-DPB1, HLA-E, HLA-F, HM13, HMCES, HMGA1, HMGCS2, HNMT, HNRNPA2B1, HNRNPDL, HPGD, HSBP1, HSD17B2, HSP90AA1, HSP90AB1, HSP90B1, HSPA1A, HSPA1B, HSPA6, HSPA8, HSPB1, HSPG2, HSPH1, HYI, ICAM1, ICAM3, ICOS, ID1, ID2, ID3, IDH1, IER3, IFI27, IFI30, IFI6, IFITM1, IFITM2, IFITM3, IFNG, IFNGR2, IFT172, IGF2, IGFBP2, IGFBP4, IGFBP6, IGFBP7, IKZF1, IKZF3, IL10RA, IL13RA1, IL16, IL1B, IL1R1, IL2RB, IL2RG, IL32, IMPDH2, INAVA, INF2, INSR, IRF1, ISG20, ISOC2, ITGA6, ITGAE, ITGAL, ITGB1, ITGB2, ITGB4, ITGB7, ITK, ITM2A, ITPRID2, JAK1, JAML, JCHAIN, JDP2, JUN, JUNB, JUND, JUP, KCNE3, KDELR1, KDELR2, KIAA1217, KIF1C, KIR2DL4, KLF2, KLF3, KLF4, KLF5, KLF6, KLK1, KLRC2, KLRC4, KLRD1, KLRK1, KRT10, KRT15, KRT18, KRT19, KRT7, KRT8, KRTCAP3, LACTB2, LAD1, LAG3, LAMA3, LAMA4, LAMB1, LAMB3, LAMC1, LAMC2, LAMP1, LAPTM4A, LAPTM4B, LAPTM5, LAT, LBH, LCK, LCN2, LCP1, LCP2, LDHB, LEPROTL1, LGALS1, LGALS2, LGALS3, LGALS3BP, LGALS4, LGMN, LHFPL6, LIMD2, LIPF, LLGL2, LMCD1, LMNA, LMO7, LPIN1, LPP, LRATD1, LRP1, LSP1, LSR, LTBP4, LTBR, LUM, LYZ, M6PR, MACROD1, MAL2, MALL, MAP4K1, MAP7, MAPK13, MARCKS, MARCKSL1, MBNL1, MCL1, MCUR1, MDK, MECOM, MFAP2, MFGE8, MGAT4B, MGLL, MGST1, MGST2, MGST3, MICALL2, MIDN, MIEN1, MIF, MIS18BP1, MISP, MLEC, MLPH, MMP1, MMP14, MMP24OS, MPC2, MPST, MPZL1, MRPL12, MRPL14, MRPL27, MRPL52, MRPL57, MRPS24, MSLN, MSMB, MSN, MSRB2, MT-ATP6, MT-CO1, MT-CO2, MT-CO3, MT-CYB, MT-ND1, MT-ND2, MT-ND3, MT-ND4, MT-ND4L, MT-ND5, MT-ND6, MT1E, MT1G, MT1M, MT1X, MT2A, MUC1, MUC13, MUC17, MUC3A, MUC5AC, MUC5B, MUC6, MYDGF, MYH14, MYH9, MYL12A, MYL9, MYO10, MYO15B, MYO1B, MYO1C, MYO6, MZB1, NANS, NAPRT, NBL1, NCKAP1, NCOR2, NDUFAB1, NDUFB10, NDUFB2, NDUFB7, NDUFB9, NDUFC1, NDUFC2, NDUFS6, NECTIN2, NEK7, NELL2, NENF, NET1, NFIA, NFIB, NFKBIA, NHERF1, NHERF2, NHSL3, NIBAN2, NID1, NKG7, NME1, NME2, NME4, NNMT, NPC2, NPDC1, NQO1, NR2F2, NR2F6, NR3C1, NR4A1, NR4A2, NRARP, NUPR1, OAF, OAZ1, OLFM4, OLFML3, OXNAD1, P4HB, PALLD, PALM2AKAP2, PAWR, PAXX, PBXIP1, PCBD1, PCBP1, PCGF2, PCM1, PCOLCE, PDCD1, PDCL3, PDGFA, PDIA4, PDIA6, PDK4, PDLIM1, PDLIM5, PDXK, PDZK1IP1, PEBP1, PERP, PFN1, PGC, PHGR1, PHLDA2, PHPT1, PI3, PIGR, PIP4K2A, PITX1, PKIG, PKP3, PLA2G10, PLAAT4, PLAT, PLAU, PLAUR, PLBD1, PLEC, PLEKHF1, PLOD2, PLPP2, PLPP3, PLTP, PLXNB2, PMAIP1, PMP22, PNRC1, POF1B, POLR1D, POMP, PON2, PPA1, PPDPF, PPIA, PPIB, PPIC, PPP1CA, PPP1R10, PPP1R14B, PPP1R16A, PPP1R16B, PPP1R18, PPP1R1B, PPP1R2, PRAP1, PRDX1, PRDX2, PRDX4, PRDX5, PREX1, PRF1, PRKCH, PROCR, PRR15L, PRSS23, PRSS3, PRSS8, PRXL2A, PSAP, PSCA, PSMB3, PSMB5, PSMB9, PSMD3, PSME1, PSTPIP1, PTGER4, PTGES3, PTGR1, PTK2, PTPN22, PTPN7, PTPRC, PTPRCAP, PTPRF, PTPRK, PTTG1IP, PYCR1, QPRT, QSOX1, RAB13, RAB20, RAB25, RAB31, RAC1, RAC2, RAI14, RALGPS2, RAMP1, RARRES1, RARRES2, RASAL3, RASGRP1, RASSF5, RBFOX2, RBM39, RBM47, RBP1, RBPMS, RCN1, RCSD1, REG1A, REG3A, REG4, RESF1, RFLNA, RGCC, RGL4, RGS1, RGS10, RGS5, RHOBTB3, RHOC, RHOH, RNASE1, RNASE4, RND3, RNF43, ROMO1, RORA, RPL23, RPL39, RPL7, RPL8, RPLP0, RPS15A, RPS18, RPS23, RPS25, RPS27, RPS27L, RPS29, RPS4Y1, RPS6KA3, RPSA, RRAS, RRBP1, RSBN1, RSRP1, RUNX3, S100A10, S100A11, S100A13, S100A14, S100A16, S100A4, S100A6, S100A9, S100P, SAMSN1, SARAF, SASH3, SAT1, SCARB2, SCD, SDC1, SDC4, SDCBP2, SEC11C, SEC61B, SEC61G, SELENBP1, SELENOM, SELENOP, SELENOS, SELENOW, SEMA3B, SEPTIN1, SEPTIN6, SEPTIN7, SEPTIN9, SERINC2, SERPINA1, SERPINB1, SERPINB6, SERPINB9, SERPINF1, SERPING1, SERTAD1, SEZ6L2, SFN, SGCB, SH2D1A, SH2D2A, SH3BGRL3, SH3KBP1, SH3YL1, SHROOM3, SIRPG, SIT1, SKAP1, SLA, SLA2, SLC12A2, SLC2A3, SLC39A4, SLC39A5, SLC40A1, SLC44A1, SLC44A4, SLC67A1, SLC6A8, SLIRP, SLPI, SMAGP, SMARCE1, SMCHD1, SMIM22, SMIM24, SNRPE, SOCS1, SOD1, SOD2, SOD3, SON, SOX4, SOX9, SPARC, SPATS2L, SPINK1, SPINT1, SPINT2, SPN, SPOCK2, SPON2, SPRY1, SPTBN1, SRGN, SRSF2, SRSF7, SSH2, SSR3, SSR4, ST14, STAP2, STARD10, STAT4, STK10, STK17A, STK17B, STK4, SULT1C2, SUN2, SYNGR2, SYPL1, SYTL3, TACSTD2, TAGAP, TAGLN, TAX1BP3, TBC1D10C, TBX21, TCEA3, TCEAL4, TCEAL9, TCF4, TCF7L2, TCIM, TESC, TFF1, TFF2, TFF3, TFPI, TGFB1, TGFB1I1, TGFBI, TGM2, THBS1, THEMIS, THY1, TIGIT, TIMM13, TIMM8B, TIMP1, TIMP2, TINAGL1, TJP1, TJP2, TKT, TLE5, TM4SF1, TM4SF20, TM4SF5, TM9SF2, TM9SF3, TMA7, TMC5, TMC8, TMED9, TMEM106C, TMEM141, TMEM176A, TMEM176B, TMEM205, TMEM238, TMEM45B, TMEM54, TMEM63A, TMEM98, TMPRSS4, TMSB10, TMSB4X, TNFAIP2, TNFAIP3, TNFRSF12A, TNFRSF1B, TNFRSF6B, TOMM7, TOP2A, TOX3, TP53I3, TPD52, TPM1, TPM2, TPM3, TPM4, TPT1, TRAF3IP3, TRIB1, TRIM2, TRIM22, TRIM31, TRNP1, TSC22D1, TSC22D3, TSPAN1, TSPAN13, TSPAN15, TSPAN3, TSPAN8, TSPO, TST, TTC19, TUBA4A, TXN, TXNDC17, TXNDC5, TXNIP, TYROBP, UACA, UBB, UBC, UBE2D3, UBE2S, UCP2, UFC1, UQCR10, UQCRC1, UQCRH, UQCRQ, USH1C, VCAN, VCL, VDAC1, VEGFA, VIL1, VSIG2, VWA1, WARS1, WAS, WASL, WFDC2, WIPF1, WLS, XBP1, XRN1, YBX3, YIPF3, YPEL5, YWHAZ, ZAP70, ZEB2, ZFP36, ZFP36L1, ZFP36L2, ZG16B, ZKSCAN1, ZNF331, ZNF503, ZNF593, ZNF703, ZNF800

Column: 12276_2024_1259_MOESM2_ESM.xlsx-HCC_supple-Naive_Memory_T_cell
Genes (512): ABI3, ACP5, ACTB, ACTG1, AHNAK, AIP, ALB, AMBP, ANAPC11, ANKRD37, ANXA1, ANXA5, AOAH, AP2S1, APBB1IP, APMAP, APOA1, APOA2, APOBEC3C, APOBEC3G, APOC1, APOC2, APOC3, APOE, AQP3, ARAP2, AREG, ARF5, ARGLU1, ARHGAP9, ARID5B, ARL4A, ARL6IP1, ARL6IP5, ARPC1B, ARPC2, ARPC3, ARPC4, ARPC5, ARPC5L, ASB2, ATF3, ATP1A1, ATP5F1D, ATP5F1E, ATP5IF1, ATP5MC2, ATP5MC3, ATP5MF, ATP8A1, BAG3, BANF1, BAX, BBLN, BCAS4, BHLHE40, BIRC3, BLOC1S1, BRK1, BST2, BTG1, BTG2, BUB3, C12orf75, C3, CA2, CACYBP, CALM3, CAP1, CAPZB, CARHSP1, CCL20, CCL3, CCL3L1, CCL4L2, CCL5, CCR6, CCR7, CD2, CD27, CD38, CD3D, CD3G, CD40LG, CD55, CD63, CD69, CD7, CD74, CD81, CD83, CD8A, CD8B, CD99, CDK2AP2, CDKN1A, CDKN2A, CEBPD, CEMIP2, CENPX, CFL1, CHCHD2, CHMP1B, CHMP2A, CHST12, CITED2, CLIC1, CLTA, CLTB, CLU, CMC1, COMMD7, COPE, COPZ1, CORO1A, COTL1, COX5A, COX6A1, COX8A, CRTAM, CSF1, CSK, CSNK2B, CSRNP1, CST7, CTLA4, CTSC, CTSD, CTSW, CTSZ, CXCR3, CXCR4, CXCR6, CYBA, DBI, DDIT4, DDX21, DDX3X, DEK, DENND2D, DNAJA1, DNAJA4, DNAJB1, DNAJB4, DPP4, DRAP1, DTHD1, DUSP1, DUSP2, DUSP4, DUSP8, EEF1A1, EEF1B2, EEF1G, EEF2, EGR1, EID1, EIF4A3, ELOB, EOMES, EPSTI1, ETV3, EVL, EZR, F2R, FABP5, FASLG, FCRL6, FGB, FKBP1A, FKBP4, FLT3LG, FOS, FOSB, FOSL2, FTH1, FYB1, G3BP2, GADD45B, GAPDH, GFOD1, GIMAP4, GIMAP7, GNAI2, GNG5, GNLY, GPI, GPR174, GPR183, GSTP1, GZMA, GZMB, GZMH, H1-2, H1-3, H1-4, H3-3B, HCLS1, HCST, HLA-C, HLA-DMA, HLA-DPA1, HLA-DPB1, HLA-DQA1, HLA-DQA2, HLA-DQB1, HLA-DRA, HLA-DRB1, HLA-DRB5, HMGB1, HMGB2, HMGN2, HOOK2, HOPX, HP, HP1BP3, HSP90AA1, HSP90AB1, HSPA1A, HSPA1B, HSPA5, HSPA6, HSPA8, HSPB1, HSPD1, HSPE1, HSPH1, ICAM1, ICAM2, ICOS, ID3, IDH2, IER2, IER3, IER5, IER5L, IFI16, IFNGR1, IFT25, IGF2, IKZF3, IL23A, IL2RB, IL32, IL4I1, IL7R, INTS6, IRF9, ITGAL, ITGB2, ITM2A, JUN, JUNB, JUND, KDM6B, KLF10, KLF2, KLF6, KLRB1, KLRC2, KLRC4, KLRD1, KLRK1, LAG3, LAMTOR1, LASP1, LAT, LCK, LEF1, LIMD2, LIME1, LIMS1, LMNA, LSP1, LSR, LST1, LTB, LY6E, LYST, MAFF, MAP2K2, MCL1, MDH2, MIEN1, MRPL18, MT-CO1, MXD4, MYADM, MYC, MYL6, NCOR2, NCR3, NDUFA11, NDUFA13, NDUFC2, NELFCD, NELL2, NFE2L2, NFKB1, NFKB2, NFKBIA, NFKBID, NFKBIZ, NHERF1, NINJ1, NKG7, NR4A1, NR4A2, NR4A3, NT5C, NUCB2, NXT1, OASL, OAZ1, OTUB1, PABPC1, PARK7, PARP1, PDCD1, PDE4D, PDIA6, PER1, PFKFB3, PFN1, PGAM1, PHLDA1, PHPT1, PIK3R1, PIM3, PIN1, PKM, PLAAT3, PLAAT4, PLEKHF1, PLIN2, PLK3, PMEPA1, PNP, POLD4, POLR2G, PPDPF, PPIB, PPM1G, PPP1CA, PPP1R15A, PPP1R16B, PPP1R18, PRDX3, PRDX5, PRELID1, PRKCH, PSMA5, PSMA7, PSMB10, PSMB2, PSMB3, PSMB6, PSMB8, PSMB9, PSME1, PSME2, PTGER2, PTMS, PTP4A2, PTPN22, PTPN6, PTPN7, PTPRC, PTTG1, PYCARD, PYHIN1, RAB11B, RAB1B, RAB27A, RAB37, RAB5IF, RABAC1, RAC1, RAC2, RALY, RASAL3, RASGEF1B, RASSF1, RBCK1, RBP4, RBX1, REL, RELB, RFTN1, RGCC, RGS1, RHOA, RHOC, RIPOR2, RNF213, RORA, RPL3, RPL32, RPL34, RPL39, RPL5, RPLP0, RPS12, RPS13, RPS27L, RPS8, RTF1, S100A10, SASH3, SATB1, SELENOK, SELL, SEM1, SEPTIN1, SERPINA1, SERPINB1, SERPINH1, SERTAD1, SF3B2, SFMBT2, SGK1, SH2D1A, SH3BGRL3, SH3KBP1, SHFL, SHISA5, SIRPG, SIT1, SKAP1, SLA, SLA2, SLAMF7, SLC2A3, SLC2A4RG, SLC4A10, SLC7A5, SLF1, SLFN5, SMC4, SNAP47, SOCS1, SOCS3, SPCS1, SPOCK2, SPRY1, SQSTM1, SRP14, SRSF9, SSBP4, SSNA1, SUB1, SUMO2, SYTL3, TAGAP, TAGLN2, TAMALIN, TBC1D10C, TCF7, TCIRG1, TESC, TF, TIGIT, TIPARP, TLN1, TMIGD2, TNF, TNFAIP3, TNFRSF1B, TNFRSF9, TNFSF14, TOB1, TOX, TOX2, TPM3, TPT1, TRAF3IP3, TRAPPC1, TSC22D3, TTR, TUBA1A, TUBA4A, TUBB2A, TUBB4B, TXNIP, UAP1, UBB, UBC, UBE2F, UBE2L6, UBE2S, UCP2, UQCR10, UQCRQ, VIM, VTN, WAS, WDR1, WDR83OS, WNK1, XCL1, XCL2, YPEL5, YWHAB, ZBTB16, ZBTB38, ZC3H12A, ZEB2, ZFAND2A, ZFAND5, ZFP36, ZFP36L2, ZNF683

Column: 12276_2024_1259_MOESM2_ESM.xlsx-HCC_supple-Activated_T_cell
Genes (520): ABRACL, ACTB, ACTG1, AHSA1, AKIRIN1, ALG13, AMD1, ANKRD37, ANP32B, ANXA2, AOAH, AP2S1, APEX1, APMAP, APOC2, APRT, AQP3, ARAP2, AREG, ARF4, ARF5, ARHGAP25, ARID5B, ARIH1, ARL4A, ARL4D, ARL5B, ARL6IP1, ARPC1B, ARPC2, ARPC4, ARPC5, ATF3, ATP1B3, ATP5MC2, ATP5MC3, ATP5MG, ATP5PB, ATP5PD, ATP6V0C, B3GNT2, BACC1, BAG3, BCAS2, BHLHE40, BLOC1S1, BRD2, BTF3, BTG2, BTG3, C19orf53, C1QBP, CACYBP, CALM2, CAPG, CASP3, CBX4, CCL3, CCL3L1, CCL4, CCL4L2, CCL5, CCNH, CCNL1, CCR6, CD40LG, CD52, CD69, CD82, CDKN1A, CEBPD, CEMIP2, CFL1, CHD1, CHD2, CHMP1B, CHORDC1, CISH, CITED2, CKS2, CLEC2B, CLIC1, CLK1, CMC1, CNOT2, CORO1A, COX5A, COX6B1, COX6C, COX7C, COX8A, COXFA4, CREM, CRTAM, CSF1, CSRNP1, CST7, CTSA, CTSB, CTSH, CTSW, CXCR3, CYCS, DDIT3, DDX24, DDX3X, DDX5, DDX6, DEDD2, DNAJA1, DNAJA4, DNAJB1, DNAJB4, DNAJB9, DOK2, DPP4, DTHD1, DUSP1, DUSP2, DUSP5, DUT, DYNLL1, EEF1B2, EEF1G, EFHD2, EGR1, EIF1, EIF3H, EIF3M, EIF4A3, EIF4G2, EIF5, EIF5A, ELF1, ELL2, ELOB, EMP3, ENO1, EOMES, EPOR, EPS15, ERCC5, ERF, ERRFI1, ETFB, ETV3, EZR, FAM177A1, FAM53C, FCRL6, FIS1, FKBP1A, FKBP4, FLT3LG, FOS, FOSB, FOSL2, FRAT2, FUS, FXYD5, FYB1, FYN, GABARAPL1, GADD45A, GADD45B, GAPDH, GIMAP7, GLA, GLS, GMFG, GNG5, GNLY, GPR174, GPR18, GPSM3, GTF2B, GZMB, GZMK, H2AX, H2AZ1, H2AZ2, H3-3B, HERPUD1, HERPUD2, HIC1, HINT1, HLA-DRB1, HMGB1, HMGCS1, HMGN2, HOOK2, HPGD, HSP90AA1, HSP90AB1, HSPA1A, HSPA1B, HSPA2, HSPA4, HSPA5, HSPA6, HSPA8, HSPB1, HSPD1, HSPE1, HSPH1, ICOS, IDI1, IDS, IER2, IER5, IER5L, IFITM3, IFNG, IFRD1, IL7R, INSIG1, IRF1, IRF4, ISG20L2, JMJD6, JMY, JPT1, JUN, JUNB, JUND, KDM2A, KDM6B, KIR2DL3, KLF2, KLF6, KLRB1, KLRD1, KMT2A, KPNA2, LAMTOR2, LBH, LDHB, LEF1, LFNG, LGALS1, LGALS3, LIME1, LSM4, LSM7, LST1, LTB, LY9, LYST, MACROH2A1, MAFF, MAP1LC3B, MARCKSL1, MAT2A, MCL1, METRNL, MIDEAS, MIDN, MIF, MORF4L2, MRPL18, MRPL51, MRPS24, MT-ATP8, MT-ND1, MT2A, MYADM, MYL6, MYLIP, MZT2A, NABP1, NACA, NAF1, NCR3, NDUFB2, NDUFB9, NDUFC2, NEDD8, NEK1, NEU1, NFIL3, NFKBIZ, NHP2, NKRF, NME2, NOP10, NOSIP, NR4A1, NR4A2, NR4A3, NRBF2, NSMCE3, NUCLEOLIN, NUDT4, NUFIP2, OAT, ODC1, OSTF1, OXNAD1, P2RY10, PA2G4, PDCD1, PDCD5, PDE4D, PDIA6, PERP, PFN1, PGAM1, PHB2, PIK3R1, PIP4K2A, PKM, PLEK, PLIN2, PLP2, PMAIP1, PNPLA8, PNRC1, POLR2A, PPA1, PPIA, PPIB, PPP1CA, PPP1R10, PPP1R14B, PPP1R15A, PPP1R2, PRDX2, PRF1, PRMT2, PRMT9, PSMA1, PSMA2, PSME2, PTGER2, PTGER4, PTPRC, PTTG1, PYHIN1, RAB11FIP1, RABGAP1L, RAC2, RACK1, RALGAPA1, RANBP2, RASGEF1B, RBBP6, RBM3, RBM8A, RBP4, RBX1, RGCC, RGS1, RGS2, RHOB, RHOH, RNF139, RNF19A, RPL10, RPL10A, RPL11, RPL12, RPL13, RPL14, RPL15, RPL18, RPL18A, RPL19, RPL22, RPL26, RPL27, RPL28, RPL29, RPL3, RPL32, RPL35, RPL36, RPL36A, RPL37A, RPL4, RPL5, RPL6, RPL7, RPL7A, RPL8, RPLP0, RPLP1, RPN2, RPS12, RPS13, RPS15, RPS16, RPS17, RPS18, RPS19, RPS2, RPS21, RPS23, RPS3A, RPS4X, RPS4Y1, RPS5, RPS6, RPS7, RPS8, RPS9, RPSA, RSRP1, S100A10, S100A11, S100A4, S100A6, S1PR4, SAMSN1, SAP18, SAT1, SBDS, SDCBP, SEC61B, SEC61G, SELENOH, SELENOK, SELPLG, SERPINH1, SERTAD1, SESN2, SFMBT2, SFPQ, SH3BGRL3, SLC25A6, SLC2A3, SLC38A2, SMCHD1, SNRPB, SNRPD2, SNRPF, SOCS1, SOD1, SPOCK2, SPRY2, SRGN, SRRT, SRSF7, SSR4, STARD7, STIP1, STK17A, STMP1, STX11, SYTL1, SYTL3, TAGAP, TALDO1, TBX21, TCP1, TENT5C, TIGIT, TIMP1, TIPARP, TLE5, TMED9, TMEM14B, TMEM14C, TMIGD2, TMSB10, TMSB4X, TNFRSF25, TNFSF9, TOX, TPI1, TPM4, TPT1, TRA2A, TRA2B, TRAPPC1, TSC22D2, TSC22D3, TSEN34, TSPYL1, TSPYL2, TTC19, TUBA1A, TUBA1C, TUBA4A, TUBB, TUBB2A, TUBB4B, TWF2, UBA52, UBB, UBC, UBE2S, UCP2, ULBP2, UQCR10, UQCR11, UTRN, VAMP8, VCAM1, VDAC1, VIM, VPS37B, VSIR, WNK1, XBP1, XCL1, XCL2, YBX3, YPEL5, YWHAH, ZBTB38, ZC3HAV1, ZEB2, ZFAND2A, ZFAND5, ZFP36, ZFP36L1, ZNF10, ZNF331, ZNF683, ZNHIT1

Column: 12276_2024_1259_MOESM2_ESM.xlsx-HCC_supple-Effector_T_cell
Genes (333): ABHD17A, ADAM8, ADGRG1, AGTRAP, AHNAK, ANKRD37, AOAH, APMAP, AQP3, AREG, ARIH1, ARL4A, ARL4C, ARL5B, ARL6IP5, ATF3, ATP1B3, B2M, BAG3, BCAS2, BHLHE40, BIN2, BIRC3, BLOC1S1, BTG2, BTG3, C12orf75, C1orf21, CACYBP, CCL3, CCL3L1, CCL4, CCL5, CCND3, CCNH, CCR6, CD27, CD28, CD300A, CD38, CD40LG, CD52, CD53, CD63, CD69, CD7, CD70, CD74, CD83, CD8B, CD99, CDKN1A, CEBPD, CHLSN, CHORDC1, CHST12, CITED2, CKS2, CLDND1, CLIC3, COTL1, CREM, CRTAM, CSF1, CSRNP1, CST7, CTLA4, CTSW, CX3CR1, CXCR4, CYBA, CYCS, DDX3X, DEDD2, DHRS7, DNAJA1, DNAJA4, DNAJB1, DNAJB4, DNPH1, DPP4, DSTN, DUSP1, DUSP2, DUSP4, DUSP5, EFHD2, EGR1, EIF4A1, EIF4A3, EMP3, ERN1, EZR, FABP5, FAM177A1, FAM53C, FCGR3A, FCRL6, FGFBP2, FLNA, FOS, FOSB, FTH1, G3BP2, GADD45B, GIMAP4, GIMAP5, GIMAP7, GLA, GLIPR1, GLIPR2, GLUL, GNLY, GNPTAB, GPR183, GSTP1, GZMB, GZMH, GZMM, H3-3B, H4C3, HCST, HIF1A, HLA-B, HLA-C, HLA-DMA, HLA-DQB1, HLA-DRA, HLA-DRB1, HOPX, HSP90AA1, HSP90AB1, HSPA1A, HSPA1B, HSPA5, HSPA6, HSPA8, HSPD1, HSPE1, HSPH1, ICAM1, ICOS, ID3, IER2, IER5, IFITM1, IFITM2, IFITM3, IFNG, IFRD1, IL32, IL7R, IQGAP2, ITGB1, ITGB2, ITM2A, JAML, JUN, JUNB, JUND, KDM6B, KIR2DL3, KIR3DL1, KLF3, KLF6, KLRB1, KLRC2, KLRC3, KLRC4, KLRD1, KLRK1, KPNA2, LAG3, LDHA, LGALS1, LIMS1, LITAF, LMNA, LSP1, LST1, LTB, LYST, MAPK1, MATK, MBP, MCL1, MRPL18, MTHFD2, MYADM, MYBL1, MYL12A, MYL12B, MYLIP, MYO1G, NAMPT, NCR3, NEU1, NFKB1, NFKB2, NFKBIA, NFKBID, NFKBIZ, NHERF1, NKG7, NPM1, NR4A1, NR4A2, NR4A3, ODC1, PABPC1, PAXX, PBXIP1, PDCD1, PDE4D, PER1, PFKFB3, PHACTR2, PHLDA1, PIM3, PLAC8, PLEK, PLEKHF1, PLK3, PMAIP1, PPA1, PPP1R14B, PPP1R15A, PPP1R15B, PRF1, PRMT2, PRSS23, PTGDR, PTGER4, PTPN11, PTPN6, PXN, RAB11FIP1, RABAC1, RALGAPA1, RAP1B, RASGEF1B, RASSF1, REL, RELB, RGCC, RGS1, RGS2, RHOB, RHOH, RIPOR2, RPLP0, RPLP1, RPS27, RUNX2, S100A10, S100A4, S1PR1, S1PR4, S1PR5, SAMD3, SAT1, SCML4, SDCBP, SELENOK, SELPLG, SERPINH1, SERTAD1, SFPQ, SGK1, SH3BGRL3, SHISA5, SIRPG, SLA, SLA2, SLC25A5, SLC2A3, SLC4A10, SLC7A5, SNX9, SOCS3, SPOCK2, SPON2, SQSTM1, SRSF2, SRSF7, SSBP4, STAT1, STK38, STMN1, SUN2, SYNGR1, SYTL1, TAGAP, TBX21, TENT5C, TGFBR3, TIPARP, TLE5, TMIGD2, TMSB10, TMSB4X, TNF, TNFAIP3, TNFRSF25, TNFRSF9, TNFSF9, TOB1, TPST2, TSPAN32, TSPYL2, TTC38, TUBA1B, TUBA4A, TUBB, TUBB4B, TXNIP, TYROBP, UBB, UBC, UBE2S, VAMP2, XCL1, XCL2, YPEL5, ZC3H12A, ZEB2, ZFAND2A, ZFAND5, ZFP36, ZFP36L1, ZNF331, ZNF683, ZNRF1

Column: 12276_2024_1259_MOESM2_ESM.xlsx-HCC_supple-Precursor_exhausted_T_cell
Genes (367): ABCB1, ABI3, ALDOA, ALOX5AP, AMBP, ANKRD37, ANXA1, APBB1IP, APMAP, APOA1, APOA2, APOBEC3C, APOBEC3G, APOC3, APOE, AQP3, AREG, ARHGAP18, ARHGAP9, ARHGDIB, ARID5A, ARID5B, ARL4A, ATF3, ATP5F1E, ATP5IF1, BAG3, BHLHE40, BIRC3, BTG2, C12orf75, C3, CACYBP, CAPG, CAPZB, CCL3L1, CCL4, CCL4L2, CCL5, CCR5, CCR6, CD160, CD2, CD27, CD37, CD38, CD3D, CD3E, CD3G, CD40LG, CD44, CD55, CD69, CD7, CD74, CD81, CD83, CD8A, CD8B, CDKN1A, CEBPD, CHMP1B, CHST12, CKS2, CLIC1, CLU, CNN2, CORO1A, CORO1B, COTL1, CSRNP1, CST7, CTSA, CTSC, CTSD, CTSH, CXCR3, CXCR6, CYBA, DDIT4, DNAJA1, DNAJA4, DNAJB1, DNAJB4, DPP4, DRAP1, DSTN, DUSP1, DUSP4, DUSP5, EEF1A1, EEF1B2, EEF1G, EGR1, ELOB, ENC1, EOMES, EVL, F2R, FASLG, FGB, FHIP2A, FKBP4, FKBP8, FLT3LG, FOS, FOSB, FOSL2, FTH1, FYB1, G3BP2, GADD45B, GIMAP1, GIMAP4, GIMAP5, GIMAP7, GLUL, GMFG, GNLY, GPR174, GPR65, GTF3C1, GYPC, GZMA, GZMH, GZMK, GZMM, H2AZ1, HCST, HLA-A, HLA-B, HLA-C, HLA-DMA, HLA-DMB, HLA-DPA1, HLA-DPB1, HLA-DQA1, HLA-DQA2, HLA-DQB1, HLA-DRA, HLA-DRB1, HLA-DRB5, HNRNPLL, HOPX, HP, HPGD, HSP90AA1, HSP90AB1, HSPA1A, HSPA1B, HSPA5, HSPA6, HSPA8, HSPB1, HSPD1, HSPE1, HSPH1, ICAM1, ICAM2, IDH2, IER2, IER5, IFI35, IFITM3, IGF2, IL32, IL7R, INSIG1, INTS6, ITGB2, ITM2A, ITM2C, JUN, JUNB, JUND, KDM6B, KLF2, KLF6, KLRB1, KLRC2, KLRD1, KLRK1, LAG3, LAT, LCK, LEF1, LEPROTL1, LGALS3, LIMD2, LIME1, LMNA, LSP1, LSR, LST1, LTB, LY6E, LYST, MRPL18, MT-CO2, MT-CO3, MT-CYB, MT-ND2, MT-ND4, MT-ND4L, MT-ND5, MT-ND6, MXD4, MYADM, MYBL1, MYL12B, MYL6, NCOR2, NCR3, NDUFA13, NDUFA3, NELFCD, NEU1, NFATC2, NFKB1, NFKBIA, NFKBID, NFKBIZ, NINJ1, NKG7, NME2, NOSIP, NR4A1, NR4A2, NR4A3, OAZ1, OCIAD2, ODF2L, OST4, PABPC1, PDCD1, PDE4D, PER1, PERP, PET100, PFKFB3, PFN1, PHLDA1, PIM1, PIM3, PLAAT3, PLAAT4, PLAC8, PLIN2, PPP1R15A, PPP1R18, PRF1, PRKCH, PRNP, PSMB10, PSMB9, PSME1, PSME2, PTGER2, PTPRC, PTPRCAP, PYCARD, PYHIN1, RAB1B, RAB5IF, RASAL3, RASGEF1B, RBCK1, RBP4, REL, RESF1, RGCC, RGL4, RGS1, RGS2, RHOB, RNF213, RORA, RPL22, RPL5, RPLP0, RPS27, RPS29, RPS4Y1, S100A10, S100A4, S100A6, S1PR1, SAMD3, SASH3, SATB1, SEM1, SEPTIN1, SERPINA1, SERPINB9, SERPINH1, SESN1, SGK1, SH2D1A, SHISA5, SIRPG, SIT1, SKAP1, SLAMF7, SLC2A3, SLC2A4RG, SLC4A10, SLC7A5, SLF1, SNX9, SOCS1, SOCS3, SPOCK2, SQSTM1, STIP1, STK17A, STMN1, TAGAP, TAP1, TCF7, TCIRG1, TCP1, TERF2IP, TESC, TF, TGFBR2, THEMIS, TIGIT, TIMP1, TMA7, TMEM123, TMIGD2, TMSB4X, TNF, TNFAIP3, TNFRSF14, TNFRSF25, TOB1, TOX, TPT1, TRIR, TSC22D3, TTR, TUBA1A, TUBA1B, TUBB, TUBB4B, TXNIP, UBB, UBC, UBE2L6, UBE2S, UBL5, UQCR10, UQCR11, VIM, VTN, WAS, WNK1, XBP1, YWHAB, YWHAH, YWHAQ, ZC3H12A, ZFAND2A, ZFP36, ZNF331, ZNF683
